Gene lists read by software from the paper's tables and supplementary files (Rummagene). Names were converted to human gene symbols, whatever the organism studied; row order is not kept.

Genes (5): PLOD1, FKBP10, LOX, PLOD3, P3H3
Column: 41598_2021_87380_MOESM1_ESM.docx-1-Protein
Caption: study, and the histopathologic diagnoses of these tissues, can be found in Supplementary Table **S1**  Supplementary Information

Paper: PMC8060395
